Source: Rummagene, which extracts columns of genes from supplementary tables. Genes are given as human symbols even where the study used another organism, and not in the table's order.

Genes (6): CRHR1, SBNO1, ZNF423, DDX27, HMGA2, COLEC10
Column: BRB3-11-e02183.nxml--Gene
Caption: Summary data of GWASs of infant head circumference (Taal et al., 20**1**)  Genetic determinants of infant head circumference and their associations with intelligencep valueLOC107985825HLA‐LCOLEC10HMGA2SBNO1‐ZNF423CRHR1DDX27

Paper: PMC8213647
